Source: Rummagene, which extracts columns of genes from supplementary tables. Genes are given as human symbols even where the study used another organism, and not in the table's order.

Genes (84): ABHD10 ACLY ALDOA ANPEP ANXA2 ARHGAP27 ARHGAP35 BCR CALM2 CD34 CDK2 CRKL DBI DOK1 DOK2 DYRK1B EEF1A1 ENO1 EPPK1 FCMR FYN G6PD GAB3 GLUD1 GRHPR GSK3A GSN HADH HCK HIPK1 HIPK3 HMGB1 HSP90AB1 HSPG2 IMPDH2 INPP5D INSR ITGB1 ITSN2 LDHA LDHB LYN MAPK1 MAPK12 MAPK14 MAPK3 MSN MTPN NCK1 OR8U8 PAG1 PCBP2 PDHA1 PECAM1 PIK3R2 PRAG1 PRP4K PTK2B PTPN11 PTPN18 PTPRA PTPRE PXN RETREG1 SASH3 SCARF1 SHC1 SIM2 SLC25A2 SPTBN1 SRC STAB1 STAT3 STAT5A TEC TNK2 TNPO1 TOP1MT TTC21A TUBA1A TUBB3 VIM WAS WASL
Column: can-23-1632_supplementary_table_s1_supps1.xlsx-pY_Peptides_LFQ-Gene_Name; can-23-1632_supplementary_table_s2_supps2.xlsx-pY_Peptides_Window-Gene_Name

Paper: PMC10831336
